Source: Rummagene, which extracts columns of genes from supplementary tables. Genes are given as human symbols even where the study used another organism, and not in the table's order.

Genes (243): AAMP, ABHD14B, ABHD3, AKR1B1, ANKFY1, APLP2, AQP3, ARHGDIA, ARID5A, ARIH1, ARPC3, ATP2A3, ATP2B1, BCL2, BMAL1, BTG2, C12orf57, CAPNS1, CCDC59, CCDC69, CCDC88C, CCDC93, CCND3, CD28, CD7, CDC25B, CDC42EP3, CHCHD10, CHD1, CHD7, CHMP1B, CKLF, CLSTN1, CLTB, CMPK1, CNTRL, COMMD1, COPE, COX6B1, COX6C, COX8A, CPSF6, CTDNEP1, CUTA, CYB5R3, DCAF15, DDX6, DEK, DGCR8, DNAJB14, DNAJC15, DNM2, DOCK10, DYNLL1, DYNLL2, EEF2, EIF2A, EIF2AK1, ELF1, ELOC, EMC10, ENSA, ERAP2, ERGIC1, ERP44, ESYT1, FBXL3, FBXL5, FCHO1, FGD3, FKBP4, FLOT1, FRYL, GADD45GIP1, GLCCI1, GNG2, GOLGA7B, GOLGA8B, GPBP1, GPRIN3, GRK6, GUK1, GUSB, HCST, HIF1A, HIPK3, HNRNPD, HNRNPF, HSF1, ICAM2, IER3, IFI44, IFNGR1, IFRD1, IL32, INPP4A, INTS10, IPCEF1, IQGAP2, ITGA6, ITSN2, JAK1, KANSL1, KARS1, KAT7, KCMF1, KDM2A, KMT2E, LINS1, LTBP3, LUC7L2, MAEA, MAP2K2, MAP3K2, MAU2, MAZ, MCUB, MDH2, MED13, MRPL41, MRTFA, MTMR14, MVP, MYADM, MYCBP2, NAT9, NDUFA11, NDUFB9, NDUFS5, NDUFV1, NELL2, NEMF, NOP53, NOTCH2, OFD1, OPTN, OSBPL8, OSTF1, PCYOX1L, PDCD6IP, PDE4D, PFKL, PHF11, PHF3, PIK3R5, PIM2, PIP4K2A, PLCB2, PLEC, PLP2, PMAIP1, PNN, POP5, POU2F2, PPDPF, PPM1A, PPP4R3A, PPP4R3B, PSD4, PSMA5, PSMC2, PSMC5, PSMD11, PTBP1, PUM1, RAB29, RAB5IF, RABAC1, RAF1, RAP2C, RASGRP1, RBIS, RBL2, RCAN3, RCSD1, RESF1, RGS14, RILPL2, RNF24, RNPEPL1, ROCK1, RPL10A, RPL23A, RPL36, RPL7, RPS5, S1PR4, SEPTIN2, SERINC1, SERINC5, SETD2, SETD5, SLC25A28, SLC25A42, SLC25A5, SLC35A3, SMDT1, SMG1, SNRK, SNX19, SPOCK2, SSR2, ST3GAL1, STAT6, SUB1, SUPT6H, SUZ12, SYMPK, SYNE2, TAF1D, TASOR, TBL1X, TC2N, TECR, TGFB1, TGFBR2, THOC2, TLE5, TMC6, TMEM219, TMEM243, TMPO, TMUB2, TNFAIP8, TNIP1, TOR1AIP1, TPP2, TRABD, TRIM22, TRIM33, TRNAU1AP, TTL, UFC1, UQCRC2, USP15, VPS29, WDR6, WHAMM, WTAP, YTHDF3, ZBTB25, ZNF394, ZNHIT1
Column: Table_3.xlsx-CM_double_change_list-id; Table_3.xlsx-CM_double_change_list-gene_id
Caption: Click here for additional data file

Genes (258): AAMP, ABHD14B, ABHD3, AKR1B1, ANKFY1, APLP2, AQP3, ARHGDIA, ARID5A, ARIH1, ARPC3, ATP2A3, ATP2B1, BCL2, BMAL1, BTG2, C12orf57, CAPNS1, CCDC59, CCDC69, CCDC88C, CCDC93, CCND3, CD27, CD28, CD7, CDC25B, CDC42EP3, CFLAR, CHCHD10, CHD1, CHD7, CHMP1B, CKLF, CLSTN1, CLTB, CMPK1, CNTRL, COMMD1, COPE, COX6B1, COX6C, COX8A, CPSF6, CTDNEP1, CUTA, CYB5R3, DBNL, DCAF15, DDX6, DEK, DGCR8, DNAJB14, DNAJC15, DNM2, DOCK10, DPH1, DYNLL1, DYNLL2, EEF1G, EEF2, EIF2A, EIF2AK1, EIF3L, ELF1, ELOC, EMC10, ENSA, ERAP2, ERGIC1, ERP44, ESYT1, FBXL3, FBXL5, FCHO1, FGD3, FKBP4, FLOT1, FRYL, GADD45GIP1, GLCCI1, GNG2, GOLGA7B, GOLGA8B, GPBP1, GPRIN3, GRK6, GUK1, GUSB, HCST, HIF1A, HIPK3, HNRNPD, HNRNPF, HNRNPUL2, HSF1, ICAM2, IER3, IFI44, IFNGR1, IFRD1, IL32, INPP4A, INTS10, IPCEF1, IQGAP2, ITGA6, ITSN2, JAK1, KANSL1, KARS1, KAT7, KCMF1, KDM2A, KMT2E, LINS1, LTBP3, LUC7L2, MAEA, MAP2K2, MAP3K2, MAU2, MAZ, MCUB, MDH2, MED13, MRPL41, MRTFA, MT-ATP8, MTMR14, MVP, MYADM, MYCBP2, NAT9, NDST2, NDUFA11, NDUFB9, NDUFS5, NDUFV1, NELL2, NEMF, NOP53, NOTCH2, NPEPL1, OFD1, OPTN, OSBPL8, OSTF1, PCYOX1L, PDCD6IP, PDE4D, PFKL, PHF11, PHF3, PIK3R5, PIM2, PIP4K2A, PLCB2, PLEC, PLP2, PMAIP1, PNN, POP5, POU2F2, PPDPF, PPM1A, PPP4R3A, PPP4R3B, PSD4, PSMA5, PSMC2, PSMC5, PSMD11, PTBP1, PUM1, RAB29, RAB5IF, RABAC1, RAF1, RAP2C, RASGRP1, RBIS, RBL2, RCAN3, RCSD1, RESF1, RGS14, RILPL2, RNF24, RNPEPL1, ROCK1, RPL10A, RPL23A, RPL36, RPL7, RPS5, S1PR4, SEC31A, SERINC1, SERINC5, SETD2, SETD5, SLC25A28, SLC25A42, SLC25A5, SLC35A3, SMDT1, SMG1, SNRK, SNX19, SPATA13, SPOCK2, SSR2, ST3GAL1, STAT6, SUB1, SUPT6H, SUZ12, SYMPK, SYNE2, TAF1D, TASOR, TBL1X, TC2N, TECR, TGFB1, TGFBR2, THOC2, TLE5, TMC6, TMEM107, TMEM219, TMEM243, TMPO, TMUB2, TNFAIP8, TNIP1, TOR1AIP1, TPP2, TRABD, TRAPPC1, TRIM22, TRIM33, TRNAU1AP, TTL, UFC1, UQCRC2, USP15, VPS29, WDR45, WDR6, WDR74, WHAMM, WTAP, YTHDF3, ZBTB25, ZNF394, ZNHIT1
Column: Table_3.xlsx-CM_double_change_list-gene_symbol
Caption: Click here for additional data file

Genes (170): ABCA2, ABHD14B, ABHD3, AKAP17A, ANKRD10, ANO9, AQP3, ARAP2, ARID5A, ATG16L1, ATP2B4, ATP5F1D, ATP6AP1, B4GALT3, BBLN, BLTP1, BMI1, BTN2A1, CAPN1, CASP8, CCL4, CCT3, CCT7, CD7, CDC50A, CDKN1A, CERKL, CHCHD10, CHD1, CNN2, CNTRL, COMMD1, CST3, DCAF11, DMTF1, DNAJB14, DOCK11, EDF1, EFR3A, EIF3K, EIF5A, EMP3, ERBIN, FAM193B, FBXW2, FGFBP2, FLOT2, FNBP4, GLS, GNG5, GNL2, GNLY, GPBP1L1, GPX1, GSDMD, H1-10, HNRNPA2B1, HNRNPH3, HNRNPLL, HOPX, HSF1, ICAM2, IFI16, ILK, INPP4A, IRS2, ISG20, ITGAM, IVNS1ABP, KIFC2, LSM4, LSP1, LTBP3, MAL, MAN2A2, MAP3K11, MAP3K3, MAPRE1, MARCHF9, MBD2, MED13, MIER1, MLLT10, MOAP1, MRPL41, MRPL54, MSL2, NAA38, NOSIP, NPIPB11, NPIPB13, NPIPB4, NR1H2, NUMA1, PABIR2, PATL2, PDCD6IP, PDE7A, PFKL, PGAP6, PIN1, PIP4K2A, PLD3, PLP2, PNN, PNRC2, PPP1CA, PPP2R1A, PPP4R2, PRDX2, PSMD13, PSMG2, PTPN4, PTPN6, PTPRJ, RAP1GAP2, RAP2A, RASA2, RBL2, RCBTB2, RCOR3, RNH1, RPL18A, RPL28, RPL29, RPL36, RPS18, RPS5, RPS6KA1, RTF2, S100A11, S100A9, SAMSN1, SERINC1, SF3B1, SMAD7, SMCHD1, SMDT1, SND1, SNRPA, SNRPD2, SNX17, SPG11, SRSF2, SSBP3, STXBP2, SUGP2, SYNE1, TAMALIN, TBX21, TGFBR3, TMEM181, TNFRSF4, TNPO1, TOP2B, TOR1AIP2, TRIM28, TUBGCP6, TUT4, TWF2, UBR2, UBXN1, USP15, USP24, USP33, VPS13C, VSIR, ZFC3H1, ZNF292, ZNHIT1
Column: Table_3.xlsx-EM_double_change_list-id; Table_3.xlsx-EM_double_change_list-gene_id
Caption: Click here for additional data file

Genes (181): ABCA2, ABHD14B, ABHD3, AKAP17A, ANKRD10, ANO9, AQP3, ARAP2, ARID5A, ATG16L1, ATP2B4, ATP5F1D, ATP6AP1, B4GALT3, BBLN, BLTP1, BMI1, BTN2A1, CAPN1, CASP8, CCL4, CCT3, CCT7, CD27, CD7, CDC50A, CDKN1A, CERKL, CHCHD10, CHD1, CHMP3, CNN2, CNTRL, COMMD1, COX14, CST3, DBNL, DCAF11, DMTF1, DNAJB14, DOCK11, EDF1, EEF1G, EFR3A, EIF3K, EIF5A, EMP3, ERBIN, FAM193B, FBXW2, FGFBP2, FLOT2, FNBP4, GLS, GNG5, GNL2, GNLY, GPBP1L1, GPX1, GSDMD, H1-10, HNRNPA2B1, HNRNPH3, HNRNPLL, HOPX, HSF1, ICAM2, IFI16, ILK, INPP4A, IRS2, ISG20, ITGAM, IVNS1ABP, KIFC2, LSM4, LSP1, LTBP3, MAL, MAN2A2, MAP3K11, MAP3K3, MAPRE1, MARCHF9, MBD2, MED13, MIER1, MLLT10, MOAP1, MRPL41, MRPL54, MSL2, MT-ATP8, MYO18A, NAA38, NOSIP, NPIPB11, NPIPB13, NPIPB3, NPIPB4, NR1H2, NUMA1, PABIR2, PATL2, PDCD6IP, PDE7A, PFKL, PGAP6, PHPT1, PIN1, PIP4K2A, PLD3, PLP2, PNN, PNRC2, PPP1CA, PPP2R1A, PPP4R2, PRDX2, PSMD13, PSMG2, PTPN4, PTPN6, PTPRJ, RAP1GAP2, RAP2A, RASA2, RBL2, RCBTB2, RCOR3, RNH1, RPL18A, RPL28, RPL29, RPL36, RPS18, RPS5, RPS6KA1, RTF2, S100A11, S100A9, SAMSN1, SERINC1, SF3B1, SMAD7, SMCHD1, SMDT1, SND1, SNRPA, SNRPD2, SNX17, SPATA13, SPG11, SRSF2, SSBP3, STXBP2, SUGP2, SYNE1, TAMALIN, TBX21, TGFBR3, TMEM181, TNFRSF4, TNPO1, TOP2B, TOR1AIP2, TRIM28, TUBGCP6, TUT4, TWF2, UBR2, UBXN1, USP15, USP24, USP33, VPS13C, VSIR, WDR74, ZFC3H1, ZNF292, ZNHIT1
Column: Table_3.xlsx-EM_double_change_list-gene_symbol
Caption: Click here for additional data file

Paper: PMC10770259
